Paper: PMC12494813 (part 2 of 3)
Source: Rummagene, which extracts columns of genes from supplementary tables. Genes are given as human symbols even where the study used another organism, and not in the table's order.

Column: mmc7.xlsx-all_Genes_identified_FICD-FLAG-all_Genes_identified
Genes (1763): A2M A2ML1 AAAS AAMP AARS1 AARS2 AATF ABCD3 ABCE1 ABCF1 ABCF2 ABI1 ABT1 ACAD9 ACADM ACAT1 ACAT2 ACBD3 ACIN1 ACLY ACO2 ACOT7 ACOT9 ACP1 ACSL3 ACTBL2 ACTG1 ACTL6A ACTN1 ACTN4 ACTR1B ACTR3 ADAR ADARB2 ADNP ADSL ADSS2 AFDN AFG3L2 AGL AGPAT1 AGPS AHCTF1 AHCY AHNAK AHSA1 AIFM1 AIMP1 AIMP2 AK1 AK2 AK6 AKAP1 AKAP12 AKAP8 AKR1B1 ALB ALDH18A1 ALDH1B1 ALDH3A2 ALDH7A1 ALDH9A1 ALDOA ALG1 ALG8 ALKBH5 ALOX12B ALYREF AMOT AMPD2 ANAPC7 ANKFY1 ANKRD17 ANP32A ANP32E ANXA1 ANXA11 ANXA2 ANXA3 ANXA5 ANXA6 ANXA7 AP1B1 AP1G1 AP2A1 AP3B1 AP3D1 APEH APEX1 API5 APMAP APOB APOO APRT ARCN1 ARF4 ARFGAP2 ARFIP1 ARFIP2 ARG1 ARGLU1 ARHGAP1 ARHGDIA ARL1 ARL2 ARL6IP4 ARMC6 ARPC3 ARPC4 ARPC5 ARPC5L ASAH1 ASCC2 ASNS ATAD3A ATG9A ATIC ATL3 ATOX1 ATP1A1 ATP1B3 ATP2A2 ATP5F1A ATP5F1B ATP5F1C ATP5F1D ATP5ME ATP5MK ATP5PB ATP5PD ATP5PO ATP6AP2 ATP6V0D1 ATP6V1G1 ATP6V1H ATRX ATXN2L AURKB AZGP1 B4GALT1 BAG2 BAG6 BAX BAZ1A BAZ1B BAZ2A BCAP31 BCKDK BCLAF1 BLVRA BMS1 BNIP1 BOLA2 BOP1 BPNT1 BRCC3 BRD2 BRD4 BRIX1 BSG BTAF1 BUB1B BUB3 BYSL BZW1 BZW2 C11orf98 C1QA C1QB C1QBP C1orf35 C3 C5orf24 CA2 CAB39 CACYBP CAD CALML5 CALR CALU CAMSAP3 CAND1 CANX CAPN1 CAPRIN1 CAPZA1 CAPZB CARM1 CARS1 CASP14 CAT CBLL1 CBR1 CBX1 CBX3 CBX5 CCAR1 CCAR2 CCDC12 CCDC124 CCDC137 CCDC47 CCDC59 CCDC6 CCT2 CCT3 CCT4 CCT5 CCT6A CCT7 CCT8 CD2BP2 CDC34 CDC37 CDC42 CDC42EP1 CDC5L CDC73 CDCA5 CDCA8 CDIPT CDK1 CDK11B CDK2 CDK4 CDK9 CDSN CEBPZ CENPB CENPC CENPV CEP131 CFAP20 CFDP1 CFL1 CGGBP1 CHAF1B CHCHD3 CHD4 CHD8 CHERP CHMP2B CHMP4B CHP1 CIAPIN1 CIRBP CISD2 CKAP2 CKAP4 CKAP5 CKB CKMT1A CLASP2 CLCC1 CLIC1 CLINT1 CLNS1A CLPB CLPX CLTA CLTC CLUH CMAS CNOT1 CNOT10 CNP COA3 COIL COMT COPA COPB1 COPB2 COPE COPG1 COPRS COPS3 COPS4 COPS7A COPZ1 COQ8A COTL1 COX4I1 COX5A COX5B COX7A2 COX7C COXFA4 CPNE1 CPNE3 CPOX CPS1 CPSF1 CPSF2 CPSF3 CPSF6 CPSF7 CRK CRNKL1 CSDE1 CSE1L CSK CSNK1A1 CSNK2A2 CST6 CSTA CSTF2 CSTF3 CTNNA1 CTNND1 CTPS1 CTR9 CTSD CTTN CUL3 CUL4B CYB5R3 CYCS CYP51A1 DACH1 DAD1 DAP3 DARS1 DARS2 DBI DBN1 DCAF13 DCAKD DCD DCTN1 DCTN2 DCXR DDB1 DDOST DDRGK1 DDX1 DDX10 DDX17 DDX18 DDX20 DDX21 DDX23 DDX24 DDX27 DDX39B DDX3X DDX41 DDX42 DDX46 DDX47 DDX49 DDX5 DDX50 DDX52 DDX54 DDX56 DDX6 DEK DENR DHCR24 DHRS7 DHX15 DHX16 DHX30 DHX33 DHX36 DHX37 DHX8 DHX9 DIABLO DIDO1 DIMT1 DIS3 DKC1 DLST DNAAF5 DNAJA1 DNAJA2 DNAJA3 DNAJB1 DNAJB11 DNAJB12 DNAJB6 DNAJC2 DNAJC7 DNAJC8 DNAJC9 DNASE2 DNM2 DNMT1 DNTTIP2 DPM1 DPM3 DPY19L1 DPY30 DPYSL5 DRAP1 DRG1 DRG2 DSC1 DSC3 DSG1 DSG2 DSP DSTN DTD1 DTYMK DYNC1H1 DYNC1LI1 DYNC1LI2 EARS2 EBNA1BP2 ECH1 ECM1 ECPAS EDC3 EDC4 EDF1 EEF1A1 EEF1B2 EEF1D EEF1E1 EEF1G EEF2 EEFSEC EFTUD2 EHD4 EIF2A EIF2S1 EIF2S2 EIF3A EIF3B EIF3D EIF3E EIF3F EIF3G EIF3H EIF3I EIF3J EIF3K EIF3L EIF3M EIF4A1 EIF4A3 EIF4B EIF4G1 EIF4G2 EIF4H EIF5 EIF5A EIF5B EIF6 ELAVL1 ELMOD2 ELOA ELOB EMC1 EMC2 EMC6 EMC7 EMD EMG1 EML4 ENO1 ENY2 EPB41 EPB41L2 EPHX1 EPRS1 ERGIC1 ERH ERLIN1 ERP29 ERP44 ESF1 ESYT1 ESYT2 ETF1 ETFB EWSR1 EXOC3 EXOC7 EXOC8 EXOSC10 EXOSC2 EXOSC4 EXOSC6 EXOSC8 EXOSC9 EZH2 EZR FABP5 FAF2 FAM114A2 FAM162A FAM241B FAM50A FANCI FARSA FARSB FASN FASTKD4 FAU FBL FCF1 FDFT1 FEN1 FICD FIP1L1 FKBP1A FKBP2 FKBP3 FKBP4 FKBP8 FLG FLG2 FLNA FLNB FOXC1 FRG1 FSCN1 FTSJ3 FUBP1 FUBP3 FUS FXR1 FXR2 G3BP1 G3BP2 G6PD GALK1 GALNT2 GANAB GAPDH GAPDHS GAPVD1 GAR1 GARS1 GART GATAD2A GBA1 GCLM GCN1 GDE1 GDI2 GEMIN4 GEMIN5 GET3 GFAP GFM1 GGCT GHDC GIGYF2 GIPC1 GLO1 GLOD4 GLRX3 GLS GLUD1 GLUL GLYR1 GMPPB GMPS GNA11 GNAI3 GNAS GNB1 GNL2 GNL3 GOLGA2 GOT1 GOT2 GPAT4 GPATCH4 GPI GPRASP2 GPS1 GPX8 GRPEL1 GRSF1 GRWD1 GSDMA GSN GSR GSS GSTO1 GSTP1 GTF2B GTF2F2 GTF2I GTF3C2 GTPBP4 H1-10 H1-4 H3-7 H4C1 HACD3 HADH HADHA HADHB HAL HARS1 HAT1 HAUS1 HAX1 HBA1 HBB HCFC1 HDAC1 HDAC2 HDGF HDLBP HEATR1 HEATR6 HELLS HEXIM1 HINT3 HIP1R HK1 HK2 HLA-C HLTF HM13 HMG20A HMGA1 HMGA2 HMGB1 HMGB2 HMGN1 HMGN5 HMOX1 HNRNPA0 HNRNPA1 HNRNPA2B1 HNRNPA3 HNRNPAB HNRNPC HNRNPD HNRNPDL HNRNPF HNRNPH1 HNRNPH3 HNRNPK HNRNPL HNRNPM HNRNPR HNRNPU HNRNPUL1 HNRNPUL2 HOXA5 HP1BP3 HPF1 HPRT1 HRNR HSD17B10 HSD17B4 HSP90AA1 HSP90AB1 HSP90B1 HSPA4 HSPA4L HSPA5 HSPA8 HSPA9 HSPB1 HSPD1 HSPE1 HSPH1 HTATIP2 HTATSF1 HUWE1 HYOU1 IARS1 IARS2 IDH1 IDH3A IDH3B IGF2BP1 IGF2BP2 IGF2BP3 IGF2R IK IL36G ILF2 ILF3 IMMT IMP4 IMPA1 IMPA2 IMPDH2 INCENP IPO4 IPO5 IPO7 IPO8 IPO9 IQGAP1 IRGQ IRS4 ISOC1 JCHAIN JUP KARS1 KATNA1 KCTD12 KDM2A KHDRBS1 KHSRP KIF11 KIF1B KIF22 KIF2A KIF2C KIF4A KIF5B KIFBP KLC1 KNOP1 KPNA1 KPNA2 KPNA3 KPNA6 KPNB1 KRI1 KRR1 KRT1 KRT10 KRT13 KRT14 KRT16 KRT17 KRT18 KRT19 KRT2 KRT23 KRT31 KRT34 KRT4 KRT5 KRT6A KRT6B KRT7 KRT75 KRT77 KRT78 KRT8 KRT80 KRT84 KRT85 KRT9 KTN1 KYNU LACRT LAMP1 LANCL1 LARP1 LARP4 LARS1 LARS2 LAS1L LBR LDHA LDHB LEMD3 LETM1 LGALS1 LGALS7 LIG3 LMAN1 LMAN2 LMF2 LMNA LMNB1 LMNB2 LONP1 LPCAT1 LRPPRC LRRC40 LRRC59 LRRFIP1 LSM14A LSM3 LSM4 LSS LTA4H LTF LTV1 LUC7L LUC7L2 LUC7L3 LYAR LYPLA1 LYRM7 LYZ MACROH2A1 MAD2L1 MAK16 MAL2 MAP1B MAP3K7 MAP4 MAP7D3 MAPK1 MAPK3 MAPRE1 MARS1 MAT2A MATR3 MAVS MAX MBD3 MCM2 MCM3 MCM4 MCM5 MCM6 MCM7 MCMBP MCTS1 MDC1 MDH1 MDH2 MDN1 MEAF6 MECP2 MED6 MEN1 METAP2 MFAP1 MGST1 MIA3 MIF MKI67 MLEC MLF2 MOB2 MOGS MOV10 MPHOSPH10 MRE11 MRI1 MRPL12 MRPL15 MRPL19 MRPL21 MRPL43 MRPL50 MRPL58 MRPS18B MRPS23 MRPS28 MRPS34 MRPS7 MRTO4 MSH2 MSH6 MSN MT-CO2 MTA1 MTA2 MTAP MTCH1 MTDH MTHFD1 MTHFD1L MTHFD2 MTMR14 MTOR MTREX MUCL1 MVD MYBBP1A MYCBP MYDGF MYG1 MYH10 MYH9 MYL6 NAA15 NAA50 NACC1 NAGK NAMPT NANS NAP1L1 NAP1L4 NAPA NAPG NARS1 NASP NAT10 NCAPD2 NCAPG NCAPH NCBP1 NCBP2 NCBP3 NCCRP1 NCEH1 NCLN NCOA5 NCSTN NDRG1 NDUFA13 NDUFA3 NDUFA8 NDUFA9 NDUFAF2 NDUFAF3 NDUFB1 NDUFB10 NDUFB3 NDUFB4 NDUFS1 NDUFS2 NDUFS3 NDUFS7 NELFA NELFE NEMF NGDN NHERF1 NHP2 NIFK NIPSNAP2 NKAP NKRF NLE1 NME2 NMT1 NOB1 NOC2L NOC4L NOL10 NOL11 NOL6 NOL7 NOLC1 NONO NOP14 NOP16 NOP2 NOP56 NOP58 NOSIP NPEPPS NPM1 NSA2 NSF NSMCE3 NSUN2 NT5DC2 NTPCR NUCLEOLIN NUDC NUDT1 NUDT21 NUDT5 NUFIP2 NUMA1 NUP107 NUP133 NUP153 NUP155 NUP160 NUP205 NUP210 NUP214 NUP35 NUP37 NUP43 NUP50 NUP54 NUP58 NUP62 NUP85 NUP88 NUP93 NUP98 NVL NXF1 OAT OCIAD1 OGDH OGT OLA1 OSGEP OTUB1 OTUD4 OTUD6B P3H1 P4HB PA2G4 PABPC1 PABPC4 PAICS PAK2 PARP1 PBDC1 PCBP1 PCBP2 PCMT1 PCNA PCNP PDAP1 PDCD10 PDCD11 PDCD2L PDCD5 PDCD6IP PDHB PDIA3 PDIA4 PDIA6 PDLIM5 PDS5A PDXDC1 PEBP1 PES1 PEX3 PFAS PFDN1 PFKFB2 PFKFB3 PFKP PFN1 PFN2 PGAM1 PGAM5 PGD PGK1 PGLS PGM2 PGP PGRMC1 PGRMC2 PHB1 PHB2 PHF6 PHGDH PHIP PIGR PIGS PIN4 PINX1 PIP PITPNB PKM PKMYT1 PKP1 PLA2G4A PLD3 PLEC PLG PLIN3 PLOD1 PLS3 PMPCB PMVK PNISR PNN PNO1 PNP POF1B POGZ POLD1 POLD2 POLD3 POLDIP2 POLDIP3 POLE3 POLR1A POLR1B POLR1C POLR1D POLR1F POLR1G POLR2A POLR2B POLR2C POLR2E POLR2H POLR2L POP1 POR PPA1 PPA2 PPAN PPAT PPIA PPIB PPID PPIG PPIH PPIL1 PPIL3 PPIL4 PPL PPM1B PPM1F PPM1G PPP1CA PPP1CB PPP1CC PPP1R12A PPP1R14B PPP1R7 PPP2R1A PPP2R1B PPP2R2A PPP4C PPP5C PRAF2 PRDX1 PRDX2 PRDX3 PRDX4 PRDX5 PRDX6 PREB PRKAR2A PRKCSH PRKDC PRKRA PRMT1 PRMT5 PRP4K PRPF19 PRPF3 PRPF31 PRPF38A PRPF4 PRPF40A PRPF6 PRPF8 PRPS2 PRPSAP2 PRRC2A PRRC2C PRSS3 PSAT1 PSIP1 PSMA1 PSMA2 PSMA3 PSMA4 PSMA5 PSMA6 PSMA7 PSMB1 PSMB3 PSMB4 PSMB5 PSMB6 PSMC1 PSMC2 PSMC4 PSMC6 PSMD1 PSMD10 PSMD11 PSMD12 PSMD13 PSMD14 PSMD2 PSMD3 PSMD4 PSMD6 PSMD7 PSMD8 PSME1 PSME2 PSME3 PSME3IP1 PSPC1 PSPH PTBP1 PTGS2 PTMA PTPA PTPN1 PTPN11 PTRH2 PTRHD1 PUF60 PUM1 PWP1 PWP2 PYCR1 PYCR2 PYCR3 PYGB PYGL QARS1 QSOX1 RAB10 RAB11B RAB11FIP1 RAB14 RAB15 RAB18 RAB3GAP2 RAB4A RAB5A RAB6A RAB7A RAB8A RABL3 RACK1 RAD18 RAD21 RAD23B RAD50 RADX RAE1 RALY RAN RANBP1 RANBP2 RANBP3 RANGAP1 RARS1 RAVER1 RBBP4 RBBP7 RBM10 RBM12 RBM12B RBM14 RBM15 RBM17 RBM25 RBM27 RBM28 RBM3 RBM34 RBM39 RBM5 RBM7 RBM8A RBMX RBMX2 RCC1 RCC2 RCL1 RCN1 RDH14 RDX RECQL REEP4 RETSAT REXO2 REXO4 RFC1 RFC2 RFC3 RFC4 RFT1 RHEB RHOT2 RIC8A RIF1 RIOK1 RMDN3 RNF2 RNF20 RNF40 RNH1 RNPEP RNPS1 RO60 ROCK1 RPA1 RPA2 RPA3 RPF2 RPL10 RPL10A RPL11 RPL12 RPL13 RPL13A RPL14 RPL15 RPL17 RPL18 RPL18A RPL19 RPL21 RPL22 RPL23 RPL23A RPL24 RPL26 RPL27 RPL27A RPL28 RPL3 RPL30 RPL31 RPL35 RPL35A RPL36 RPL38 RPL4 RPL5 RPL6 RPL7 RPL7A RPL7L1 RPL8 RPL9 RPLP0 RPLP2 RPN1 RPN2 RPRD1A RPRD2 RPS10 RPS11 RPS12 RPS13 RPS14 RPS15 RPS15A RPS16 RPS18 RPS19 RPS2 RPS20 RPS21 RPS23 RPS25 RPS27 RPS27L RPS28 RPS3 RPS3A RPS4X RPS6 RPS6KA3 RPS7 RPS8 RPS9 RPSA RRBP1 RRM1 RRM2 RRP1 RRP12 RRP15 RRP1B RRP36 RRP8 RRP9 RRS1 RSL1D1 RSRC1 RSRC2 RTCB RTN3 RTRAF RUVBL1 RUVBL2 RWDD4 S100A11 S100A2 S100A7 S100A9 SAFB SAFB2 SAMHD1 SAR1A SARNP SARS1 SART1 SBDS SBSN SCAMP3 SCARB1 SCCPDH SCD SCFD1 SCGB1D2 SCML2 SCRIB SDAD1 SDHA SDR9C7 SEC13 SEC16A SEC23A SEC23B SEC31A SEC61A1 SEC61B SEH1L SEPHS1 SEPTIN11 SEPTIN7 SERBP1 SERPINA12 SERPINB12 SERPINB3 SERPINB4 SERPINB5 SERPINB7 SERPINH1 SET SF1 SF3A1 SF3A3 SF3B1 SF3B2 SF3B3 SF3B6 SFN SFPQ SFXN1 SH3GL1 SH3GLB1 SHMT2 SIN3A SKP1 SLC16A1 SLC1A5 SLC25A1 SLC25A11 SLC25A13 SLC25A24 SLC25A3 SLC25A6 SLC27A4 SLC2A1 SLC30A7 SLC3A2 SLC7A5 SLIRP SLX9 SMARCA1 SMARCA4 SMARCA5 SMARCC1 SMARCD2 SMARCE1 SMC1A SMC2 SMC3 SMC4 SMCHD1 SMN1 SMNDC1 SMPD4 SMU1 SNAP23 SNAP29 SND1 SNRNP200 SNRNP27 SNRNP40 SNRNP70 SNRPA SNRPA1 SNRPB2 SNRPD1 SNRPD2 SNRPD3 SNRPE SNUPN SNW1 SNX3 SNX5 SNX6 SOD2 SON SORD SPART SPEN SPIN1 SPINDOC SPOUT1 SPTAN1 SPTBN1 SPTLC2 SREK1IP1 SRI SRM SRP14 SRP54 SRP68 SRP72 SRP9 SRPK1 SRPK2 SRPRA SRPRB SRRM2 SRRT SRSF1 SRSF10 SRSF11 SRSF2 SRSF3 SRSF5 SRSF6 SRSF7 SRSF9 SSB SSR1 SSR4 SSRP1 ST13 STAG2 STAT1 STAU1 STIM1 STIP1 STK38 STK38L STMN1 STMN2 STOM STOML2 STRAP STT3A STT3B STUB1 STX5 SUB1 SUCLA2 SUGP2 SUGT1 SUMO1 SUPT16H SUPT6H SURF4 SURF6 SUZ12 SYNCRIP SYPL1 TAB1 TACC1 TAF4 TAGLN TAGLN2 TALDO1 TARDBP TARS1 TBCA TBCB TBL2 TBL3 TCEA1 TCEAL4 TCERG1 TCOF1 TCP1 TECR TERF2 TEX10 TEX264 TFAM TFG TFIP11 TFRC TGM1 TGM2 TGM3 THEM6 THOC1 THOC2 THOC3 THOC5 THOC6 THOP1 THRAP3 TIAL1 TIMM44 TJP1 TKT TLN1 TM7SF2 TM9SF4 TMED1 TMED10 TMED2 TMED5 TMED9 TMEM263 TMEM33 TMEM43 TMEM97 TMOD3 TMPO TMSB10 TMSB4X TMUB1 TMX1 TMX2 TNPO1 TOM1 TOMM22 TOMM34 TOMM40 TOMM70 TOP1 TOP2A TOP2B TOR1AIP1 TP53 TPD52L2 TPI1 TPM1 TPM3 TPM4 TPR TPX2 TRA2A TRA2B TRAP1 TRAPPC3 TRIM21 TRIM25 TRIM28 TRIP13 TSLIG3B TSN TSNAX TSR1 TST TTC4 TTF2 TTLL12 TUBA1C TUBA4A TUBB TUBB2A TUBB2B TUBB4B TUBB6 TUBG1 TUFM TXLNA TXN TXNDC17 TXNDC5 TXNL1 TXNRD1 U2AF2 U2SURP UBA1 UBA6 UBE2C UBE2G2 UBE2I UBE2K UBE2L3 UBE2M UBE2V1 UBE2V2 UBE3C UBL4A UBR4 UBTF UBXN1 UCHL1 UCHL3 UCHL5 UFD1 UFL1 UGDH UGP2 UHRF1 UMPS UNC45A UPF1 UPF3B UQCR10 UQCRFS1 URB1 USO1 USP10 USP39 USP5 USP7 USP9X UTP11 UTP14A UTP15 UTP18 UTP20 UTP3 UTP4 UTP6 VAC14 VAPA VAPB VARS1 VCL VCP VDAC1 VDAC2 VDAC3 VIM VPS13A VPS13C VPS25 VPS26A VPS35 VPS4A VTA1 WARS1 WASHC4 WBP11 WDR1 WDR12 WDR18 WDR26 WDR3 WDR33 WDR36 WDR43 WDR46 WDR6 WDR75 WDR77 WNT5A XPNPEP1 XPO1 XRCC1 XRCC5 XRCC6 XRN1 XRN2 YARS1 YBX1 YBX3 YEATS2 YIF1A YIF1B YIPF5 YLPM1 YWHAB YWHAE YWHAG YWHAH YWHAQ YWHAZ ZC3H11A ZC3H14 ZC3H7A ZC3HAV1 ZFR ZMYM4 ZMYND8 ZNF207 ZNF326 ZNF346 ZNF428 ZNF512 ZNF593 ZNF598 ZNF638 ZRANB2

Column: mmc8.xlsx-FICDE234G_-_wtFICD-Unnamed_2
Genes (17): BAG3 CCDC18 CEP250 CEP85 DNAJB1 DNAJB4 F5 HSPA6 HSPB1 MDK ORC2 PIAS2 PLD3 PLIN2 POLR3E RTN4 WIZ

Column: mmc8.xlsx-FICDE234G_-_FICDH363A-Unnamed_2
Genes (132): AGA ARL2BP ATG4C ATP5PD ATP5PF ATXN7L3B BAG3 BAG4 BAIAP2L1 BANF1 BID BLMH BLOC1S4 BRK1 BSG C3 CD55 CD99 CEP85 CHP1 CKS1B CLTA CLTB CNBP CNPY2 COPRS COX17 COX5A COX6B1 CREG1 CRELD2 CYB5A DCTPP1 DHPS DIABLO DNAJB1 DNAJB4 DPY30 DUS1L EIF3G ERH ETHE1 F5 FHL3 FXN GAA GLA GLO1 GLRX5 GSS HGH1 HRAS HSPA1L HSPA6 HSPB1 HYPK IMPA1 JAM3 KRT10 KRT2 LAMC1 LSM3 LSM5 MARCKS MARCKSL1 MED22 MED28 MED9 MGST3 MRFAP1 MRPL12 MTPN MXRA7 NAGLU NCSTN NDUFAB1 NENF NOP10 NRAS NUCB1 NUCB2 PAFAH1B2 PAFAH1B3 PAGR1 PCBD1 PDXK PEA15 PFDN4 PLBD2 PLIN2 POLE4 PPP1R14B PREP PSAP PTMA PTMS RAB11A RAB4A RABEP2 RAD1 RBMX RNF126 RNF181 RPLP2 RTN4 SGTB SKP1 SPC24 SRI SRP19 SRSF5 SS18 SUSD5 TBCA TIMM8A TIMM8B TOMM22 TOR2A TPBG TPI1 TPM3 TPM4 TSPAN6 TTC1 TXN UBL7 UBQLN4 UQCRH VTN XTBD1 ZNRD2 ZWINT

Column: mmc8.xlsx-FICDE234G_-_PLD3_WT-Unnamed_2
Genes (24): ARL6IP5 ATP5MF BAG3 DDX46 DNAJB1 DNAJB4 F5 FICD HMGN5 HSPA1L HSPA5 HSPA6 HSPB1 MDK MFGE8 ORC2 PAFAH1B2 PES1 PLD3 PLG SLC1A3 TIMM17A TWNK VTN

Column: mmc9.xlsx-wtFICD_probe_-_DMSO-Unnamed_2
Genes (106): AARSD1 ABHD10 ABHD6 ACP2 AKAP8 AP3M1 APOB ARL2 ATAD2B BAG6 BCS1L CASP3 CCDC22 CCNB1 CD2AP CDK2 CES2 CIT COQ8A CTNND1 CTSA CTTN DBNL DCAF1 DENR DPYSL5 EED EIF3J EIF4A1 EMD ENOPH1 EP400 FBXO7 FLOT1 FSAF1 FTO FUBP3 FUCA1 G3BP2 GATB GLA GPAA1 GPT2 HBA1 HNRNPL IMPDH1 IRGQ KDM4B KMT2A L2HGDH LATS1 LIPA LYPLA1 LYPLAL1 MGAT2 MID1 MTR NCAPG NCBP2 NCLN NEMP1 NIP7 OCIAD1 OGT PAFAH1B3 PAK2 PDHX PFKP PI4KA PLAA PLD3 POLR2C PPME1 PRCP PRKAG1 RAD21 RAE1 RBMXL1 RFC2 SAAL1 SAE1 SCARB2 SCFD1 SCPEP1 SCRN3 SEPHS1 SFXN4 SLC35B4 SLC38A2 SLC75A1 SP3 TAF2 TBK1 TENT4B TFIP11 TMEM106B TOMM70 TONSL TPP1 TSEN54 UBAP2 UCK2 WDR11 ZCCHC3 ZMPSTE24 ZNF92

Column: mmc9.xlsx-FICD_E234G_probe_-DMSO-Unnamed_2
Genes (125): ABHD10 ABHD18 ABHD6 ACHE ACP2 AGTPBP1 ALKBH2 AMMECR1L APTX ARSB ATG101 ATP6V1C1 ATP6V1H BAG3 BAG5 BCR BDH2 BRCA1 BRSK2 CBL CDC7 CDK13 CENPI CES2 CES3 CLN5 CMPK1 CPVL CREBBP CREG1 CTSA CTSD CWC25 DDX46 DMXL1 DNTTIP1 DSC1 DTL DUS1L DYRK1A EIF4A1 EIF4ENIF1 EXOC1 EXOC2 FICD FLOT2 FNDC3B FOXC1 FUBP3 FUCA1 GNAI1 GOPC GPX8 GRB10 HDHD2 HEXA HIBADH HIGD1A HSPA6 HTATIP2 IMP3 IP6K2 IQCB1 KCTD3 L2HGDH LAMP1 LATS1 LCMT2 LCOR LIPA LRRC41 LYPLA1 METTL17 MRPS26 MRPS34 MRPS7 NCSTN NUB1 OGFR PATL1 PATZ1 PFKL PFKP PIAS1 PLBD2 PLD3 PNO1 PPME1 PRKAB1 PRKCD PSEN2 PTPN2 PUM1 RAB15 RAD51C RAPGEF6 SAC3D1 SARS2 SDCBP SEC23B SEC24A SEC24D SETDB1 SF3A3 SGPL1 SLC38A2 SPR STX5 TDP2 TELO2 TFB2M TMEM106B TMEM126A TOR1AIP2 TP53RK TPD52L2 TPP1 TRABD TRIP6 UBQLN4 VPS33A VPS4B WIZ XBP1 ZC3H14

Column: mmc9.xlsx-wt_PLD3_probe_-_DMSO-Unnamed_2
Genes (227): AARSD1 ABHD10 ABHD6 ACAD8 ACHE ACP2 ACSF3 ACTG1 ACTR1A AKR7A2 ALDH1A2 ALDH5A1 ALDH6A1 AMOT ANXA11 ANXA5 AP2B1 APEH ARID1A ARIH2 ARL14EP ARPC3 ARRB2 ATG7 ATP5PD ATRX BACC1 BROX CAMK2D CAPNS1 CARS2 CASP7 CDSN CEBPB CES2 CIAO1 CIRBP CLINT1 CLN5 COASY CPT2 CPVL CRAT CTH CTSA CTSB CTSD DCTN1 DCTPP1 DSG1 ECI2 EIF3M EIF4A1 EIF4A2 EIF4G3 EIF4H ENOPH1 EXOC2 FDFT1 FDPS FLG FLG2 FLOT1 FLOT2 FTO FUCA1 GAA GABPA GCLM GDI1 GINS3 GLA GLB1 GLO1 GNAI2 GORASP2 GPAA1 GPHN GPX1 GRHPR GSPT1 GSTCD GSTK1 GSTO1 HBA1 HERC2 HEXB HSDL2 HSPA4 HSPA5 HTATIP2 IMMT IMPACT IPO11 ISCA2 ISYNA1 ITCH KIF1B KRT10 KRT13 KRT2 KRT6A KRT6B KRT77 LACTB2 LAMP1 LANCL2 LIPA LMNB2 LONP1 LPCAT3 LSM6 LYRM7 MAD1L1 MAN2B1 MPI MPST MTHFR MYEF2 NAGK NARS2 NCSTN NDUFB8 NFS1 NHEJ1 NIPSNAP2 NSD1 NUBP2 NUDC OGA ORC4 OSBPL2 PACSIN2 PAK2 PALLD PARG PCK2 PCYOX1 PDCD4 PDIA5 PFKM PFKP PLBD2 PLD3 PM20D2 POLR3F PPME1 PRCP PRDX5 PREP PREPL PRKAA2 PRPSAP1 PSMD13 PSMD6 PSME4 PTCD3 QTRT1 RAB14 RAD23B RAD54L2 RAP2B RFC2 RFC3 RPS17 S100A14 S100A7 SATB2 SCPEP1 SCRN3 SEC16A SEPHS1 SEPTIN2 SESN2 SH3GL1 SH3GLB1 SIAE SLC1A4 SLC25A22 SLC38A1 SNAP23 SNX2 SNX9 SORD SPART SPTAN1 SRI SSR4 STMN1 STOM SUCLG2 SUMO1 SUN2 SYNGR1 TAGLN2 TARBP1 TBCE TEDC1 TFG THYN1 TMEM106B TMEM126A TOMM70 TPI1 TPP1 TRIM65 TSFM TSN TUBA1C TUBB2A UBE2V2 UBFD1 UBL4A USP48 VCL VIM VKORC1L1 VTA1 WASL WDR26 WDR82 YRDC YWHAE YWHAH YWHAQ ZC3H4 ZMPSTE24

Column: mmc9.xlsx-FICD_H363A_probe_-DMSO-Unnamed_2
Genes (24): AASDHPPT ABHD10 ABHD6 ALOXE3 AZGP1 CEBPB CENPI CLN5 CPVL CTSA DERA HSPA13 HSPA6 INPP1 LPGAT1 MAN2B1 MANF PDCD4 PPT1 SCPEP1 SH3GLB1 TPM1 TPP1 UBR7

Column: mmc10.xlsx-LysoIP_enriched-Unnamed_3
Genes (6): CTSD HMOX2 LAMP1 LAMP2 MICAL3 PLD3

Column: mmc11.xlsx-Hap1_WT-Unnamed_3
Genes (42): A2M ACP2 ASAH1 C2CD5 CEBPB CIRBP CLNS1A COL2A1 CPVL CTSB CTSD CTSZ DAZAP1 DNASE2 EML1 F5 FUCA1 GGH GLB1 GSTCD HEXB LIPA LSM6 LSR PCK2 PFDN2 PPME1 PRCP PSME1 PSPH SCARB1 SCARB2 SCPEP1 SEC11A SLC1A4 SLC7A1 SQSTM1 STOM TES TXNDC17 UBXN7 ZNF589

Column: mmc11.xlsx-Hap1_WT_Monensin-Unnamed_3
Genes (94): A2M ABHD10 ACP2 ALKBH2 AP2A2 APOB ASAH1 ATG7 ATP5PD BAK1 C5orf15 CD63 CELF1 CIRBP CPVL CTDNEP1 CTSB CTSZ DAP3 DAZAP1 DHRS1 DNASE2 DPH1 DTWD2 EML1 EPHA2 ERAL1 ERAP1 FGFR1 FOLH1 FUCA1 GABARAPL2 GALE GATB GBA1 GGH GLB1 GLS GPATCH11 GTPBP10 HEXB HIRIP3 ITM2A KATNB1 KLHL18 LASP1 LIPA MAP2K6 METAP2 MIOS MPI MRM3 MRPL24 MRPL35 MRPS14 MRPS15 MRPS21 MRPS5 MRTFB MT-ATP6 MTFP1 MTO1 MYDGF NCSTN NDUFA5 NDUFB9 NUP35 OSBPL11 PABPC1 PCDHB2 PPIL3 PPME1 PRCP PRORP PSIP1 PSME1 RAB14 RBM3 SCARB1 SCPEP1 SGPP1 SLC25A17 SLITRK2 STOM TBC1D10B TGFBR1 TM9SF2 TMEM205 TPD52L2 TRMU UBA5 UCHL3 XPNPEP3 ZDHHC13

Column: mmc11.xlsx-Hap1_-_FICD_KO_A17-Unnamed_3
Genes (33): A2M CCDC137 CEBPB CIRBP CPVL CTSB CTSZ F5 FUCA1 GGH GLB1 GPT2 HEXB KAT7 KMT2B LAMP1 LGALSL LIPA NSA2 PNISR PPME1 PRCP PSPH PWP2 RBM28 RPF1 RPRD1B RRS1 SCPEP1 SDCBP SLC1A4 SP3 SREK1

Column: mmc11.xlsx-Hap1_-_FICD_KO_A17_Monensin-Unnamed_3
Genes (73): A2M ARMCX3 ATP5PO ATP6V1E1 CARHSP1 CD63 CDCA5 CDK1 CISD1 CLPX CLTA CNDP2 CPVL CSRP2 CTSB CTSZ DLX5 EHD4 ELAVL2 ERG28 ERI1 F5 FUCA1 G3BP1 GABARAPL2 GLG1 GOLT1B HPSE HSPA8 ITM2A ITM2C LETMD1 LMAN2 LSM4 LYRM7 MAPRE1 MRPL11 MRPL13 MRPL22 MRPL23 MRPL54 MRPS18B MRPS26 MRPS7 MRPS9 MT-ATP6 NDUFA9 NKTR NOLC1 PAFAH1B3 PEX3 POLR1E PPP2R5E PRC1 PTBP2 QPCTL RBM42 RBP1 RFC4 SCAMP3 SEC11A SLC25A22 SLC30A1 SLC35B2 SNU13 SNX6 SREK1 SRSF11 STX5 TM9SF4 USP28 WDR46 YJU2

Column: mmc12.xlsx-FICD_WT_-_KO-Unnamed_3
Genes (592): A2M AAMP AARS1 ABHD12 ABHD5 ACADS ACTMAP ACTR8 ACY1 ADA ADK AEN AFP AK3 ALDH7A1 ALDOC ALKBH7 AMMECR1 AP5B1 APC APOB APOE APOL2 ARHGAP11A ARHGAP39 ARHGEF26 ARL6IP5 ASAH1 ASF1B ASL ASMTL ASPM ASS1 ATAD5 ATF3 ATP6AP1 AZI2 BACE1 BAX BAZ1A BAZ2A BCAM BEND3 BICD1 BIN1 BOD1L1 BPHL BRSK2 BST2 BTBD2 BUB1 C1orf159 C3orf38 CALCOCO2 CAPG CAPN5 CCDC86 CCNL2 CD46 CDC123 CDC20 CDC27 CDC45 CDCA2 CDCA7L CDH2 CDH6 CDK11A CDK5RAP1 CENPE CENPN CEP135 CEP78 CEP97 CETN2 CHAF1A CHCHD6 CHKA CHPT1 CIAPIN1 CLASP2 CLK2 CLPB CLPTM1 CLPX CLSPN COA3 COMMD4 COMMD9 COP1 COX6B1 CRABP2 CRAMP1 CRAT CRIPT CSNK1A1 CSNK1G1 CSRP2 CTH CYP51A1 DCAF5 DDX24 DDX31 DDX5 DDX56 DECR1 DENR DERPC DHFR DHTKD1 DHX30 DHX37 DHX40 DIAPH2 DIS3L DMAP1 DNAJA1 DNAJB12 DNAJB6 DNASE2 DNMT1 DNPH1 DOCK6 DPH7 DTL E2F3 EARS2 ECD ECI1 EDARADD EEF1B2 EEF2K EIF4A1 EMC9 EN2 ENDOG EPHA4 ERAL1 ESAM ESPL1 ESS2 ETNK1 FADS1 FADS2 FAH FANCE FANCG FAR1 FASTKD2 FASTKD5 FBXL3 FBXL6 FBXO11 FBXW11 FBXW9 FGFR3 FHL1 FIGNL1 FLNC FN1 FPGS FSTL1 FUNDC1 GABARAP GALK1 GATB GCH1 GFPT1 GGACT GGH GGPS1 GLS GMNN GNL2 GNL3L GOPC GPAM GPATCH4 GPC1 GPC3 GPC4 GPT2 GRSF1 GSN GTPBP10 GTPBP4 GTPBP6 GTPBP8 H6PD HACL2 HAX1 HDAC9 HELLS HIBADH HIRA HMGCS1 HMOX1 HOXA10 HOXD13 HPGD HRAS HSBP1 HSD17B8 HSPB1 HVCN1 IAH1 IGSF8 IL17RA IL27RA ING5 IQGAP3 ISG20L2 ITGA5 ITIH2 JADE1 JPT2 KAT2A KCTD12 KDM2A KDM4A KDM4E KEAP1 KIAA0319L KIF20A KIF23 KIF4A KLC4 KLF16 KLF3 KLF4 KLHL9 KMT5A KMT5B KNSTRN KPNA2 KRI1 KRIT1 KRT14 KRT9 KXD1 LAMC1 LARP4 LARP6 LATS1 LEO1 LGALS3 LIMCH1 LLGL1 LLGL2 LLPH LONP2 LRP1 LRRC41 LRRC8D LZTR1 MAEA MALSU1 MAP2K5 MAP3K11 MAP4 MAT2A MCM2 MCM6 MECR MELK MERTK MEX3B MFN1 MGA MID1IP1 MIF MKI67 MKLN1 MKNK1 MORF4L2 MRFAP1 MRPL11 MRPL19 MRPL20 MRPL3 MRPL37 MRPL40 MRPL43 MRPL48 MRPL49 MRPL9 MRPS2 MRPS25 MRPS6 MSL2 MT-ND5 MTA3 MTERF3 MTFR1L MTG1 MTHFD2 MTO1 MTPAP MTR MTRF1L MYH14 MYO6 NAA40 NAE1 NAGA NAP1L1 NARS2 NCR3LG1 NDUFA6 NDUFS5 NEK4 NFU1 NFXL1 NHSL2 NIPSNAP1 NKAPD1 NLRP2 NOP53 NOPCHAP1 NOSIP NRDC NRGN NSA2 NSD3 NT5C NUCB2 NUDT16L1 NUDT4 OARD1 OBSL1 OGDHL OGT OPLAH OSBPL1A OXA1L P4HA1 PAIP2 PAK1 PARK7 PCCB PCDHB2 PCK2 PDCD2 PDCD4 PDIA5 PDK1 PEG10 PES1 PEX13 PFN2 PHF19 PHF23 PHGDH PHLPP1 PHYH PIAS1 PIGG PINX1 PKM PLCD1 PLCG2 PLEKHG1 PLEKHG3 PLIN2 PLP2 PLSCR1 PNMA1 PNPLA2 POLA1 POLE2 POLR1A POLR1B POLR1F POLR2D POLR2G POLR2L POLR3K PPHLN1 PPIL2 PPM1F PPP1CC PPP2R1B PPT2 PPWD1 PRDX4 PRKAR1B PRMT2IP PRNP PSMF1 PSRC1 PTAR1 PTCD1 PTP4A1 PTRHD1 PWP1 PYCR1 RAB5B RABIF RAD18 RAD51 RAD51AP1 RAD54B RBIS RBM3 RBM34 RBM5 RBP1 RBPJ RCN3 RESF1 REXO1 RFC3 RFK RGPD8 RMND1 RNPC3 RPL29 RPL7L1 RPUSD3 RRAD RRM2 RRP15 RRP7A RSL24D1 RTF2 RUFY3 RUSF1 SACK1H SAFB2 SAPCD2 SCAMP4 SCD SCO2 SDAD1 SDCBP SDHAF3 SELENOK SEMA6A SENP6 SERF2 SESTD1 SETD2 SETX SFT2D2 SHCBP1 SHMT2 SIAE SIL1 SKA1 SKA2 SKA3 SKP2 SLC16A3 SLC19A1 SLC1A4 SLC25A1 SLC25A28 SLC25A36 SLC30A1 SLC38A1 SLC38A5 SLC49A4 SLC4A2 SLC4A7 SLC5A6 SLC67A1 SLC7A2 SLITRK2 SLU7 SMAD2 SMS SNAPC4 SNU13 SNX15 SNX17 SOAT1 SPAG5 SPECC1L SPEN SQSTM1 SRFBP1 SSNA1 ST6GAL1 STARD3NL STARD7 STAU1 STMN3 STOM STX16 SUMO2 SURF2 SURF6 SUV39H1 SVIP SYDE1 SYF2 SYNGR3 TAF6L TBC1D5 TCAF1 TCOF1 TELO2 TFB2M TFDP1 TGFB1 THUMPD1 TIAM2 TIMM13 TKFC TMED4 TMEM223 TMEM237 TMEM242 TMEM68 TMUB2 TNRC6A TOPORS TOR1B TPD52 TPRN TRAF4 TRAF7 TRIM2 TRIM26 TRIML2 TRIQK TRMT10A TRMU TROAP TRPC4AP TRPM4 TRPS1 TSLIG1 TSPYL1 TSR3 TTC4 TUBGCP5 TXNDC15 TXNDC9 TYMS UBAP1 UBE2S UBE2T UBR2 UHRF1 UNC79 UNG UQCC6 UROS USF1 USP1 USP19 USPL1 UTP14A UTP3 VEZT VIL1 VPS13B VPS39 VPS41 VPS72 WASF3 WDR46 WDR73 WNK2 WWTR1 YARS1 YBX2 ZBTB40 ZC3H3 ZFAND5 ZFYVE16 ZFYVE19 ZGPAT ZMYM3 ZMYM4 ZNF106 ZNF185 ZNF207 ZNF24 ZNF428 ZNF512B ZNF579 ZNF593 ZNF629 ZNF746 ZNF800 ZNF888 ZNHIT6 ZSCAN29 ZWINT ZYG11B

Column: mmc12.xlsx-SELENOO_WT_-_KO-Unnamed_3
Genes (894): AAGAB AAMDC AAMP AARS1 ABHD5 ACADS ACAP2 ACE ACIN1 ACTMAP ACY1 ADA ADK ADPGK AEN AFG1L AFP AGL AGPAT5 AK3 AK4 AKAP11 AKR7A2 ALDH1A2 ALDH6A1 ALDOC ALPG ALPL AMMECR1 ANKRD11 ANKRD16 ANTXR1 AP5B1 APC APEH APH1B APLP2 APOB APOE ARHGAP39 ARHGAP8 ARHGEF16 ARHGEF26 ARID3B ARID4B ARL6IP1 ARL6IP5 ARPC5L ARPP19 ARRB2 ASL ASMTL ASNS ASPM ASRGL1 ASS1 ATAD1 ATAD5 ATF3 ATG7 ATP6AP1 ATP6AP2 ATRN AZI2 B2M BABAM1 BACE1 BAIAP2 BAZ1A BAZ2A BCAS2 BCL2L1 BEND3 BICD1 BICD2 BIRC5 BLTP3A BLVRB BMS1 BOD1L1 BOLA2 BOLA3 BRIX1 BRSK2 BRWD1 BRWD3 BST2 BUB1 BUD31 C11orf98 C17orf75 C1orf159 C3orf38 C9orf78 C9orf85 CALCOCO2 CALD1 CAPG CAPRIN1 CARHSP1 CARMIL2 CASC3 CASP6 CCDC25 CCDC59 CCP110 CD109 CD46 CD47 CDC123 CDC20 CDC42EP1 CDC42EP4 CDCA2 CDCA7L CDH2 CDH6 CDK11A CDK5RAP1 CDKAL1 CDKN1B CECR2 CENPE CENPN CEP135 CEP78 CEP97 CFDP1 CHAF1A CHCHD6 CHKA CHMP2A CKMT1A CKS1B CKS2 CLCN7 CLIP1 CLK2 CLPB CLPP CLPTM1 CLPX CLSPN CNNM4 COA3 COMMD4 COP1 COQ5 COX18 COX4I1 COX5A COX6B1 COX7A2L COXFA4 CPNE1 CPNE7 CRADD CRAMP1 CRAT CREG1 CRIPT CRNKL1 CSNK1A1 CSNK1G1 CTH CTIF CUX1 CYBA CYP20A1 CYP2S1 CYP51A1 CYRIB DAG1 DAP3 DBN1 DCAF5 DCPS DCXR DDT DDX10 DDX21 DDX24 DDX5 DDX56 DECR1 DERL1 DERPC DHCR24 DHFR DHPS DHRS1 DHRS11 DHRS7 DHTKD1 DHX30 DHX37 DIAPH2 DIPK2A DIS3L DMAP1 DNAJA1 DNAJA3 DNAJB12 DNAJB6 DNAJC6 DNMT3A DNPH1 DOCK11 DOK1 DPH7 DPP4 DPP7 DPYSL3 DPYSL5 DTL E2F3 EARS2 ECD EEF1B2 EEF2K EEIG2 EFNB1 EIF4A1 EIF4G2 EIF4H ELOVL2 EMC9 EN2 ENDOG EPC2 EPHA4 ERAL1 ERICH5 ESAM ESF1 ESS2 ETHE1 ETNK1 EXOSC3 EXT2 EXTL2 F11R FABP5 FADS1 FADS2 FAM107B FAM171A1 FANCE FANCG FAR1 FASTKD2 FASTKD4 FASTKD5 FBXL6 FBXO11 FBXO6 FBXW11 FBXW9 FCF1 FDFT1 FERMT1 FGFR3 FHL1 FIGNL1 FN1 FN3K FOLH1 FTSJ3 FUNDC1 G3BP1 GABARAP GALK1 GAR1 GARS1 GATAD2B GATB GCH1 GDPD1 GGACT GGPS1 GHDC GLS GMIP GNAZ GNL2 GNL3L GNPDA2 GNPNAT1 GOSR2 GOT1 GPAM GPATCH4 GPC1 GPC3 GPC4 GPD1L GPX8 GRAMD1A GRHPR GRSF1 GSN GSTCD GSTM4 GSTO1 GSTP1 GTF2B GTF2H3 GTPBP10 GTPBP4 GTPBP6 GTPBP8 GULP1 H6PD HAGH HARS2 HAX1 HDAC9 HDDC2 HELLS HIBADH HINT1 HIRA HLA-A HMGA1 HMGCL HMGCS1 HMOX1 HOOK2 HOXA10 HPGD HRAS HSD17B11 HSD17B8 HSPA13 HSPA8 HSPB1 IFIT5 IGSF11 IKBIP IL17RA IL27RA IMP4 ING5 IQGAP2 IQGAP3 ISG15 ISG20L2 ITGA2 ITIH2 ITPA JADE1 JMY JPT2 KAT2A KAZN KBTBD11 KCTD12 KDM2A KDM3A KDM4A KDM4E KDM5B KEAP1 KIAA0319L KIF14 KIF1A KIF1B KIF20A KIF4A KIRREL1 KLC4 KLF16 KLHL9 KPNA2 KRI1 KRIT1 KRT14 KRT18 KRT8 L3MBTL2 LAMB1 LAMC1 LARP4 LAS1L LDLR LENG9 LGALS1 LIMCH1 LIMD2 LLGL1 LMBR1 LMO7 LONP2 LPCAT3 LRP6 LRPPRC LRRC8D LSG1 LSR LUC7L LYPLA1 LZTFL1 LZTR1 MACF1 MAEA MAGT1 MALSU1 MAN2C1 MAP3K20 MAP7 MAPK3 MAPKAPK3 MAPT MAT2A MCCC1 MCM2 MCM7 MCTS1 MECR MELK METTL26 MFN1 MFSD1 MGA MGAT1 MID1IP1 MKLN1 MKNK1 MLF2 MORF4L1 MORF4L2 MOXD1 MPHOSPH10 MPI MRFAP1 MRPL13 MRPL19 MRPL20 MRPL21 MRPL22 MRPL3 MRPL35 MRPL37 MRPL39 MRPL4 MRPL41 MRPL43 MRPL44 MRPL45 MRPL47 MRPL49 MRPL50 MRPS18B MRPS2 MRPS22 MRPS23 MRPS25 MRPS35 MRPS6 MTA3 MTERF3 MTG1 MTHFD2 MTMR9 MTO1 MTR MTRF1L MTSS2 MVB12A MVD MVK MYADM MYL9 NAA40 NAF1 NAGLU NANS NAP1L5 NAXE NCEH1 NCOA5 NCR3LG1 NDUFAF5 NDUFAF7 NDUFB5 NEDD1 NES NFU1 NFXL1 NHLRC2 NHS NHSL3 NIPSNAP1 NIPSNAP2 NIT2 NKAPD1 NKX6-1 NLRP2 NME4 NMT2 NNT NOL6 NOP16 NOP53 NOPCHAP1 NOSIP NOVA1 NPTN NRDC NSA2 NSD1 NT5C2 NT5C3A NT5DC3 NUCKS1 NUDCD2 NUDT11 NUDT16L1 NUDT19 NUDT3 NUDT4 NUP188 NUP42 NUS1 OBSL1 OCIAD1 OGDHL OGT OPLAH OSTF1 OSTM1 OTUD5 OXA1L P4HB PAAF1 PAIP2 PAK1 PALD1 PALM3 PAN2 PARK7 PATZ1 PAXX PCCB PCDHB2 PCK2 PDCD11 PDCD2 PDCD4 PDIA5 PDK1 PDLIM1 PDLIM2 PDLIM7 PDXP PEBP1 PEG10 PES1 PEX13 PEX19 PGLS PGM2 PHF19 PHF23 PHGDH PHKB PHLPP1 PHYH PIGW PIK3R2 PINX1 PKMYT1 PKP2 PLA2G15 PLA2G4A PLCD1 PLCG2 PLEKHG1 PLIN2 PLRG1 PLSCR1 PNKD PNMA1 PNPLA2 PODXL POLA1 POLR1A POLR1B POLR1F POLR2B POLR2D POLR2G POLR2I POLR2L POLR3K POMP PPHLN1 PPIB PPIC PPIL2 PPIL4 PPP1CC PPP1R14B PPP2R1B PPP5C PPP6R2 PPT2 PRKAR1B PRKCI PRMT2IP PRPF38A PRPF40A PRR15 PRR36 PRSS12 PRUNE1 PSAT1 PSMC3IP PSME1 PSPH PSRC1 PTAR1 PTCD1 PTER PTGR2 PTMS PTPN1 PUM3 PWP1 PYCARD PYCR1 PYGB PYGL PYGM QRSL1 RABGAP1L RABL6 RAD18 RAD23A RAD51 RANGAP1 RAP1GAP2 RAP2B RASA1 RASAL2 RBIS RBM19 RBM3 RBM34 RBM5 RBM6 RBP1 RBPJ RCC1L REEP1 REEP5 REXO4 RFK RGPD8 RIF1 RIOK2 RNASET2 RNF213 RNPEP ROBO1 ROMO1 RPF1 RPF2 RPL30 RPL36A RPL38 RPL7L1 RPS13 RPS28 RPS6KA4 RPS6KB2 RPS7 RRM2 RRP1 RRP15 RRP36 RRP7A RRS1 RSBN1L RSL24D1 RUSF1 SAFB2 SAMD4A SAPCD2 SCD SCO2 SDAD1 SDF4 SDHAF3 SELENOK SEMA6A SENP6 SEPSECS SERGEF SERPINB1 SERPINB6 SERPINH1 SESTD1 SETD2 SH3GL3 SHROOM3 SIAE SIL1 SKP2 SLC16A10 SLC16A3 SLC17A5 SLC19A1 SLC1A4 SLC25A1 SLC25A25 SLC25A28 SLC25A36 SLC27A6 SLC2A1 SLC30A1 SLC38A1 SLC38A5 SLC39A14 SLC4A2 SLC4A7 SLC5A6 SLC67A1 SLC7A2 SLC7A3 SLIRP SLITRK2 SLU7 SMS SNAPC4 SNCA SNU13 SNX11 SNX17 SOX21 SPAG5 SPAG7 SPDL1 SPECC1L SPINT2 SPTBN1 SPTBN2 SQSTM1 SRFBP1 SSH3 SSR4 ST6GAL1 STARD7 STAU1 STK32C STMN1 STOM STXBP2 SUPT6H SURF6 SUV39H1 SYDE1 SYF2 SYK SYPL1 TAB3 TACO1 TAF15 TAF2 TAF6L TAP2 TAPBP TBC1D5 TCAF1 TELO2 TES TFB2M TGFB1 THOC2 TIMM13 TIMMDC1 TKFC TLE5 TMED8 TMEM128 TMEM14C TMEM167A TMEM201 TMEM223 TMEM237 TMEM242 TMEM245 TMEM68 TMUB2 TMX2 TMX4 TNRC6A TOPORS TOR1A TOR1AIP2 TOR1B TP53BP2 TPD52 TPM1 TPPP TPRN TPST1 TRAF4 TRAF7 TRAFD1 TRIM24 TRIM26 TRIM32 TRIM41 TRIM71 TRIML2 TRIP6 TRIQK TRMT10C TRMU TROAP TRPC4AP TRPM4 TSPYL1 TSR2 TSR3 TST TTC4 TTI1 TTI2 TTYH3 TUBB4A TXNDC15 TXNDC9 TXNRD2 TYMP TYMS TYW3 UBA1 UBE2A UBE2S UBR2 UBXN6 UGP2 UHRF1 UNC79 UNG UQCC3 UQCC6 UQCRQ UROS USP1 USP11 USP19 USP22 USP36 USP4 UTP14A UTP20 UTP3 UTP4 VARS2 VIM VMA12 VPS13B VPS18 VPS39 VPS41 WARS1 WDR75 WDSUB1 WIPF3 YARS1 YARS2 YBX2 YME1L1 ZBTB40 ZC3H3 ZFAND5 ZFYVE16 ZMAT2 ZMYM3 ZMYM4 ZNF106 ZNF185 ZNF24 ZNF428 ZNF579 ZNF593 ZNF629 ZNHIT6 ZSCAN29 ZWINT ZYG11B

Column: mmc13.xlsx-KO-Unnamed_3
Genes (335): AATF ABHD14B ABRACL ACIN1 ACY1 ADA2 ADNP AGFG1 AK1 AK3 ALDOA ALDOC ALKBH3 ANXA1 APIP APMAP ARHGEF1 ARL3 ASCC2 ATAD2 ATAD3B B2M BAZ1A BMS1 BOLA2 BOP1 BPTF BRD1 C11orf68 C1orf174 C8orf33 CAB39 CAPG CAPNS1 CASC3 CASKIN2 CBX8 CCDC138 CDC7 CDCA5 CDYL CELF2 CENPB CENPE CENPT CHAF1A CHD2 CHD7 CHD8 CHID1 CHSY1 CISD2 CNN2 COPS7B COTL1 COX5A CPOX CPPED1 CRK CRKL CST3 CTDSPL2 CUTA CYSTM1 DCAF13 DCTPP1 DDAH2 DDT DDX18 DDX21 DDX54 DEK DHODH DHX33 DLGAP5 DNAJC12 DONSON DTNBP1 DTX3L EBNA1BP2 EIF1B EIF4A2 EIF4E EIF4H ELF1 EML2 ENAH ENDOG ENO3 ERO1A ERP29 ERP44 ESD ESF1 EZH2 FBL FCHO1 FKBP3 FMR1 GAA GABARAPL2 GATAD2A GATAD2B GGPS1 GLO1 GLOD4 GMFG GOT1 GPI GRB2 GSN GSR GTF2F1 HCLS1 HEBP1 HELB HHEX HIBCH HIRA HMGA1 HOMER3 HSPA2 HSPB1 HSPE1 HTRA2 IFRD2 IGLL1 IK IL4I1 ING5 IRF2BP2 IRF2BPL IRS2 ISOC1 IST1 KANSL2 KAT6A KAT7 KDM1B KDM2A KIF22 KLF16 KNL1 KRT2 L3MBTL3 LACTB2 LCOR LMO7 LRWD1 LSM14B LYRM7 MACROD1 MAK16 MANBA MAT2B MBD2 MBP MDC1 MDP1 MFF MGA MIDEAS MIF MIS18BP1 MNAT1 MNT MSL3 MTA1 MTFMT MX1 MYDGF MYG1 NAA38 NCAM1 NCBP3 NCF2 NDRG2 NDUFA12 NEIL3 NENF NHERF1 NIFK NIPBL NIT2 NLN NME1 NOL8 NOP58 NQO1 NSD3 NSFL1C NSMCE1 NSMCE3 NTHL1 NUCB1 NUCB2 NUCKS1 NUDT16 NUDT2 NUDT21 NUDT9 OAS2 OBSL1 ORC1 OTUD5 PAXX PBXIP1 PCMT1 PCTP PCYOX1L PDLIM1 PDLIM2 PES1 PGK1 PGLS PHF14 PHF2 PHF20 PIR PLA2G15 PLD3 PLPBP PNN PNPO POGZ POMP POU2F1 PPA1 PPFIA1 PPIA PPP1R8 PRDX3 PRDX6 PRXL2A PSIP1 PSMA1 PSMA4 PSMB8 PSME1 PTGFRN PTPA PTPN11 PTPN7 PWP1 QDPR R3HCC1 RAD18 RAD51AP1 RAD54B RAE1 RAP2B RBBP4 RBM7 RCOR2 RGCC RIC8B RREB1 RRP1 RRP9 RTN1 SAFB SAFB2 SAMD1 SAMM50 SAR1A SCAF11 SECISBP2 SENP6 SEPHS1 SMAP2 SMARCA2 SMARCB1 SMN1 SNIP1 SNRPA SNRPD1 SNX3 SOD1 SORBS3 SP110 SPEN SPOP SPOUT1 SRBD1 SRGN SSH2 STAG1 STIP1 SUZ12 SVIL TATDN1 TBC1D31 TCF7L1 TERF1 TFAM TIMELESS TJAP1 TMED4 TMEM131L TMEM201 TMEM205 TMEM263 TNFAIP3 TPM2 TPM3 TPX2 TRIM72 TRIP12 TTK TXNDC5 UBE2C UBE2L3 UBE2N UBE2T UBE2V2 UBXN1 UHRF1 UQCC5 URB1 USP16 USP42 UTP15 UTP4 WBP2 WDR3 WDR36 WDR43 XPC ZBED4 ZBTB9 ZC3H11A ZCCHC17 ZEB2 ZHX1 ZYX

Column: mmc13.xlsx-Y323A-Unnamed_3
Genes (21): A2M AAGAB AFP C3 CCT6B CLASP2 CSTB ITIH1 ITIH2 LTF LUM MBP MEN1 MPHOSPH10 MX1 NOLC1 OAS2 R3HCC1 RIC8B SUGP2 THBS1
